Paper: PMC5584639
Gene lists read by software from the paper's tables and supplementary files (Rummagene). Names were converted to human gene symbols, whatever the organism studied; row order is not kept.

Column: v1.xml-Table_1-Up-regulated_by_E2
Genes (31): APBA2, AQR, ARHGAP11A, ARHGDIB, CALHM2, EML1, ENG, FAP, FAR2, FGD4, GFPT2, GNG11, GOLGA8B, H2BC14, H3C10, HNMT, HOXB2, LRRCC1, MAGEC1, MTMR10, NFIA, PTGR3, RTKN2, SERPINA3, SH3PXD2B, SLN, SNTB1, SPDL1, TNFAIP6, VSTM4, ZNF770

Column: v1.xml-Table_1-Down-regulated_by_E2
Genes (38): ACYP1, ADRB2, AURKC, BMPER, CD33, CD68, CLIC2, CSTA, DNAJC18, FBXL13, FST, GCNT2, GDF15, GLMP, GNGT2, GPR65, GRAMD2B, GTSF1, H3C6, HBE1, HLA-DPA1, HSD17B8, IL1RAPL1, ME3, MLH3, NLRP4, NLRP5, OR10A3, PGAP2, PSG4, PSG9, PTGFR, RNF144B, RPL23, SLC14A1, TMPRSS15, TRIML2, ZFP90

Column: v1.xml-Table_4-Gene
Genes (18): ADRB2, APBA2, ARHGAP11A, AURKC, CD33, CSTA, ENG, FAP, FAR2, GCNT2, GOLGA8B, HLA-DPA1, HOXB2, RPL23, SERPINA3, SLC14A1, SPDL1, TNFAIP6
